Paper: PMC3849995
Gene lists read by software from the paper's tables and supplementary files (Rummagene). Names were converted to human gene symbols, whatever the organism studied; row order is not kept.

Column: 2045-7022-3-32.nxml--Gene
Caption: sequencing whole exomes and even whole genomes. The history of the discovery of the **1**  Summary of the genes identified to be mutated in monogenic autoinflammatory diseases, the year they were first recognised and mapping techniques which contributed to thisMEFVTNFRSF1AMVKNLRP3 (CIAS1)NOD2SH3BP2PSTPIP1LPIN2NLRP7NLRP12IL1RNIL10RA, IL10RB, IL10PSMB8IL36RNPLCG2RBCK1 (HOIL1)CARD14
Genes (14): CARD14, IL1RN, IL36RN, LPIN2, MEFV, MVK, NLRP12, NLRP7, NOD2, PLCG2, PSMB8, PSTPIP1, SH3BP2, TNFRSF1A
